Paper: PMC12900504
Gene lists read by software from the paper's tables and supplementary files (Rummagene). Names were converted to human gene symbols, whatever the organism studied; row order is not kept.

Column: DME-43-e70233-s001.docx-2-CINAHL_EBSCO_2014-2024_278_uploaded_to_Covidence
Genes (16): RPS20, RPS15, RPS28, RPS19, RPS21, PSMD1, RPS26, RPS5, RPS23, RPS13, RPS16, RPS18, RPS25, RPS17, RPS24, RPS27
